Paper: PMC11893311
Source: Rummagene, which extracts columns of genes from supplementary tables. Genes are given as human symbols even where the study used another organism, and not in the table's order.

Column: mmc2.pdf-0-gene
Genes (11): CDK6, ETV5, KCNA6, KCNJ6, KMT2A, NEUROD1, PPP3R1, SPRY2, TNRC6A, XPO1, ZFP36L2

Column: mmc2.pdf-1-DLG2
Genes (6): CACNB4, KCNB1, KCNQ2, NTNG1, PRDM16, TGFBR2

Column: mmc2.pdf-3-THRB
Genes (6): ADCY1, FBXL17, KCNC2, MAPK6, MBNL1, THRB

Column: mmc2.pdf-5-CACNA1B
Genes (13): ANO1, ATF2, BDNF, CACNA1B, DRAM1, GRIA3, HCN1, IL1RAP, MAP2, NRXN1, RBMS3, TJP1, ZFHX3

Column: mmc2.pdf-7-BDNF
Genes (10): BDNF, FZD3, GLS, MDM4, NECAB1, PDE1C, PRLR, RPS6KA3, RRAS2, TEAD1
